Paper: PMC13734958 (part 3 of 3)
Source: Rummagene, which extracts columns of genes from supplementary tables. Genes are given as human symbols even where the study used another organism, and not in the table's order.

Column: mmc5.xlsx-STAT1_target_genes_eRA-Early_RA_111_STAT1_putatative_target_genes
Genes (104): CD44, ARID5B, TXNRD1, MAML2, MAMLD1, WDR43, ENO1, RNF19A, MTHFD2, HIF1A, RGS1, SPRY1, CHSY1, EZH2, HLA-E, YES1, CDK6, CTLA4, SLA, CD109, IKZF2, FRMD4B, PHF20L1, MDN1, SPAG1, BATF, GLIS3, FLT1, IER3, BCL2L1, NFAT5, CD274, NR4A3, SYNJ2, YWHAQ, SREBF2, RYBP, ADTRP, FOSL2, NFKB1, CD2, CAMK2D, TG, IRF4, KDM6B, MYO1B, SLC16A1, BCL2A1, SERPINE2, TIAM1, GBP5, NOL10, INPP4B, CD69, BATF3, PRDM1, EVI5, LRRC8C, NDFIP2, IL2RA, GFI1, HDAC9, ADGRA3, MTHFD1L, LRRC8B, GBP2, ELL2, IL21R, KCNQ5, CD40LG, TSPAN5, FAM184A, NFIL3, IRF8, AHR, PFKP, VMP1, CYTIP, NT5E, TNFRSF4, STAT5A, PIM3, MYC, FNBP1, BCL2, CD47, IL2, FIRRM, SGPP2, DACT1, SUSD6, SNX9, NAMPT, VAV3, STAT5B, PTRH2, CISH, BCL2L11, PABPC1, SLC7A5, JARID2, TNIP3, IL12RB2, F5

Column: mmc5.xlsx-STAT1_target_genes_rRA-Refractory_RA_116_STAT1_putatative_target_genes
Genes (109): SUSD6, BCL2L1, SLC16A1, IL2RA, GBP2, RGS1, BCL2A1, IL21R, SREBF2, GFOD1, CYTIP, GFI1, MAMLD1, VMP1, SLA, CAMK2D, CD40LG, CD2, F5, RNF19A, TG, SND1, JARID2, GNAI1, YES1, CD274, CCND2, IL4R, TNIP3, KSR1, RBBP8, TSPAN5, IL12RB2, SPRY1, MDN1, MTHFD1L, CCL20, BZW2, HLA-E, AHR, STAT5A, HDAC9, IRF8, BATF, CTLA4, MAPKAPK3, ICOS, VAV3, IL2, NAMPT, CD47, AFDN, NDFIP2, MB21D2, SGPP2, SPEN, SPAG1, ARID5B, STRIP2, MYC, CD69, STK17B, FNBP1, HIF1A, TIAM1, RCL1, MRPL39, NT5E, LRRC8C, SIPA1L2, PAM, BATF3, PRDM1, ATP1B3, EZH2, TXNRD1, INPP4B, CHSY1, GLIS3, CD109, FIRRM, LAYN, CDK6, MTHFD2, FOSL2, YWHAQ, KLF6, NFKB1, PFKP, ATXN1, PTRH2, FRMD4B, NFIL3, MYO1B, CD44, SOCS3, IRF4, FURIN, GBP5, LRRC8B, CISH, ZNRF3, ELL2, WDR43, KCNQ5, GLS, SLC7A5, DACT1, TNFRSF4

Column: mmc5.xlsx-CREM_target_genes_eRA-Early_RA_52_CREM_putatative_target_genes
Genes (48): BATF3, TBX21, CCL5, KLF6, GFI1, TNFSF14, TNFSF8, SLC7A1, CCR6, PTPRM, CD2, BHLHE40, STAT5A, ELL2, CLDND1, LRIG1, IL2RA, NT5E, DUSP2, CD69, TNFRSF4, EZH2, CDK6, CCL20, TXNRD1, PTPN13, GPR183, DUSP16, CD44, NTN4, KIT, KDM6B, SNX9, CTLA4, SLC7A5, RNF19A, TSPAN5, RCL1, RTKN2, UTP4, BCL2L1, NAMPT, ATXN1, NFKB1, FNBP1, NFAT5, BATF, VMP1

Column: mmc5.xlsx-CREM_target_genes_rRA-Refractory_RA_33_CREM_putatative_target_genes
Genes (31): CD40LG, EZH2, KLF6, GLS, TG, CCL20, VMP1, NFKB1, SYNJ2, NFAT5, MYC, KDM6B, NAMPT, ELL2, TXNRD1, DUSP5, SNX9, GPR183, WDR43, SLC7A5, DUSP2, TNIP3, RBM19, IL2RA, CD69, NFIL3, UTP4, BATF, FNBP1, SLC16A1, LRRC8B

Column: mmc5.xlsx-SMAD2_target_genes_eRA_upreg-Early_RA_18_SMAD2_putatative_target_genes
Genes (17): ME1, PLCB1, EPHA4, MAP3K4, ADAM23, TPRG1, TMCC3, CCL5, MGAT4A, NTN4, CLDND1, CBLB, SLC4A10, CXCR4, PDE3B, ZFP36L2, KIT

Column: mmc5.xlsx-SMAD2_target_genes_rRA_upreg-Refractory_RA_13_SMAD2_putatative_target_genes
Genes (12): EEIG1, TC2N, MGAT4A, CSGALNACT1, NELL2, NR3C1, UTY, MAP3K4, CD47, GIMAP5, PDE3B, USP9Y

Column: mmc5.xlsx-SMAD2_target_gene_eRA_downreg-Early_RA_11_SMAD2_putatative_target_genes
Genes (10): VAV3, NAMPT, CD69, HSP90AB1, TOX, GBP5, CTLA4, TSPAN5, SGPP2, ICOS

Column: mmc5.xlsx-SMAD2_target_gene_rRA_downreg-Refractory_RA_14_SMAD2_putatative_target_genes
Genes (14): EZH2, NR4A3, VMP1, DDX21, PRDM1, NFKB1, ZBTB16, CD69, SOCS3, NAMPT, FOSL2, ID2, KDM6B, ELL2

Column: mmc6.xlsx-Early_RA-Drug_Target
Genes (10): PIM3, NT5E, CDK6, BCL2L1, EPHA4, TNFRSF4, ADAM17, CTLA4, ITGA4, CXCR4

Column: mmc6.xlsx-Refractory_RA-Drug_Target
Genes (14): CCR4, CD40LG, ITGAV, LGALS3, CD47, IL1R1, KCNQ5, ICOS, TNFRSF9, IL4R, CD200, ATP1B3, GLS, F5

Column: mmc7.xlsx-Naive-gene
Genes (517): TMSB10, MT-CO2, BACH2, HNRNPM, TAOK3, CD247, HABP4, LPP, DNMT3A, PRKCH, TMEM63A, TOPBP1, MSN, RNASET2, TNRC6B, OPRM1, NAA16, ZNF609, IKZF1, MT-ND4L, TBC1D5, MT-CO1, ATXN7, ARHGAP5, NCK2, KPNA5, TMEM131, GALNT10, CBL, WWOX, GCC2, NKTR, ITGAL, TSHZ1, CFLAR, MKLN1, CEP120, HLA-E, PCED1B, PARP8, KAT2B, SLFN12L, UTY, HNRNPR, LMBRD1, SH3KBP1, TCHP, DPYD, EPC2, CNKSR2, HLA-A, ABLIM1, ENO1, RBMS1, LCOR, FUBP3, PCBP3, HIVEP1, ST6GAL1, SLC20A2, RBPJ, RANBP9, LCP2, IFNGR2, IQGAP2, CREBRF, DDHD1, RAP1GDS1, NUP210, PATJ, TMEM117, PAG1, BTN3A1, ZMYND8, RUNX1, E2F3, ARID4A, RASSF3, SF1, SRSF3, ITSN2, HERPUD2, SEMA4D, PIK3C3, DDB2, ME2, ARID5B, R3HCC1L, PELI1, ANK3, MAP2K5, LCLAT1, FBXW11, PLPP1, RETREG1, AMMECR1, DYNC1H1, KIAA0319L, VIM, DDX18, GOLM2, SREK1, PACS1, OXR1, ATM, ACAP2, CHFR, TXK, DMXL1, STYX, DOCK10, PPP4R2, FOXP1, EFR3A, SAMD12, MACO1, ABHD18, HDAC4, ACYP2, CCM2, SDK1, IRF1, IMMP2L, ERICH1, DENND4C, VWA8, DHRS3, METTL8, RNF13, RABGAP1L, ILKAP, RPL35, TMEM71, COPA, COP1, SREBF2, SATB1, CELF2, ZBTB44, TRIM5, LMBR1, ST3GAL1, TYW1, PSIP1, CCDC88C, PLAC8, CSE1L, ATP6V0A2, SSBP2, PRIM2, SLC39A11, RELB, FCHSD2, NLRC5, RPS27, SLC37A3, INPP4B, TRABD2A, SPTLC2, RSU1, CHIC2, DGKD, MT-ATP6, XBP1, ZNF706, PIK3CB, STAT1, LINS1, EVI2A, PHF10, RNF169, BCL11B, RPS11, TNIP3, ANKRD36, TBC1D1, EEF1G, METAP2, CHURC1, ZNF451, TRIM22, CYP20A1, PTK2B, FBXW4, DTNBP1, EXOC4, MIB1, ADK, WAC, FOCAD, MPHOSPH9, KRAS, ZSWIM6, SCML4, MCUB, RAPGEF2, AFTPH, EDEM1, MAP3K3, CHORDC1, NFATC3, SEPTIN6, ANKIB1, SQSTM1, TNRC6A, EVL, MAP4K4, SLC39A10, IFNAR1, KLF7, SERINC5, VGLL4, RPL13A, DOCK9, N4BP1, CLCN3, PSMA1, CEACAM21, ETS1, RPS6KA2, BMP2K, RIPOR2, GRAP2, PHF3, HERC1, NR3C2, VPS13C, PDS5B, KLF6, HAUS6, CAMKMT, ARHGAP15, PCSK7, DCAF8, MBP, MT-CYB, RPS12, PIK3CD, COG5, ZBTB1, NUP88, EIF4E3, OTULIN, RFX3, FAM117A, GDI2, RPL4, DOCK11, MT-ND4, HERC3, CCSER2, BICDL1, TNIK, GLS, MTAP, LEPROTL1, CRADD, ACTB, SLC4A7, ABCF1, ITPR1, PLCL1, ZXDC, ZBTB25, CCND3, PDE4D, KANSL1L, SFXN1, PWWP2A, PABPC1, MALT1, AP3B1, ENTPD4, SPTBN1, SKIL, CEP68, HUWE1, EIF2AK3, TNFAIP3, EXOC5, MPP7, AKAP11, ITM2B, RPS6KA3, DENND1A, ZNF33A, YES1, CARD8, TAB2, WASF2, SLFN5, ATE1, MT-ND3, CYLD, BTN3A2, FHIT, DCAF6, PRMT2, SLF2, POLR2J3, SNRNP200, TIAM2, EIF3H, ARHGEF3, RNF213, PARP4, SLAMF1, ANXA1, PCF11, RCOR3, PPP3CA, RASA2, PPM1A, PLCL2, ANKH, TBC1D4, PSME4, CD55, KANTR, APC, ZC3H8, ARHGAP26, SAMHD1, RBM26, SMG6, EPRS1, SHPRH, FNDC3A, MYO9A, PTPRJ, PBXIP1, NELL2, SMAP2, ADD3, LY75, ARL6IP5, GATAD2B, ZC3HAV1, PLCG2, MTM1, TIAM1, PTPN1, TBC1D2B, KIZ, GIT2, ARHGAP25, EXOC6, SYNE1, RIC1, CEMIP2, EHBP1, SMAD3, PPM1K, USP15, ATRX, ACSL4, MRPL1, BIRC2, EXT1, MX2, PCSK5, KMT2E, RPS6KC1, ETV6, IQCB1, LRRN3, POU2F1, KIF13B, VOPP1, ELL2, TRAF3IP3, UTRN, RHEB, USP24, WDFY2, SUCLG2, SKAP1, USO1, VMP1, WIPF1, RIF1, PCNX1, STK17A, TMED5, TRERF1, NUCB2, LNPEP, NABP1, GPR174, LTB, FAM107B, MLLT3, SMAD4, AOAH, ZNF44, KDM4C, YWHAE, MAPK8IP3, CCNI, SLC9A8, IKZF3, EML5, DDX21, COG6, SLC3A2, FYB1, CRTC3, GRK5, MAN2A1, HECA, ZNF638, PHYKPL, ZDHHC17, CD99, IPO9, SLAMF6, MAP3K7, SMARCA2, ANAPC16, FYN, SLC2A3, PDE3B, MAP3K1, TTC39C, RTTN, SLC60A2, UBE3D, UBE2R2, ZNF800, NBDY, UBASH3A, MYL12A, ITGA6, CMSS1, NT5DC1, CAMK2D, PPP3R1, ERO1B, MYH9, USP9X, SCAI, TEX10, SLC8B1, PHIP, OGA, YPEL2, GGNBP2, INPP5D, RNF157, CSGALNACT1, RPS15A, ITGA4, CREBBP, ATXN3, ANKRD44, CHST11, TDRD3, B2M, PLEKHA1, PRKRIP1, CDC14A, WASL, VAPA, ERAP2, FOXO1, CAPZA2, SAMTOR, RPS20, GPRIN3, RBMX, SRPK2, CRLF3, CAST, RPL17, CARMIL1, FILIP1L, TRIM14, DOCK2, SFI1, ARL4C, MSI2, GPATCH2L, BRWD1, PI4KA, FOXN3, GALK2, SAMSN1, MBNL1, STIM1, USP33, FGD3, SF3B3, STAU2, STIM2, SORL1, MT-CO3, GLCCI1, CDIN1, YME1L1, FAM117B, TC2N, CD44, ARHGDIB, RPS28, CYTH1, MBNL2, BNIP3L, RAPGEF6, ATF6, CDHR3, DISC1, RNF144A, SEL1L, IGF2R, PTBP2, GOSR1, STAT5A

Column: mmc7.xlsx-Th17-like_memory-gene
Genes (267): UBL3, MTFR1, EPB41, TNFAIP3, SMYD3, POU2F2, QKI, CAPN2, USP12, HSP90AA1, PAK2, NLRP1, MGAT4A, PPP2R2D, TAF4B, GRK5, SKIL, ANKS1A, DENND1A, P4HA1, PPIP5K2, JMY, KTN1, ESYT2, MAP2K1, PRKAA1, OGT, NLRC5, CMTM8, TRAF3, DTNB, MACF1, IQGAP2, YIPF4, UTRN, WDR37, XPO1, SH3KBP1, ZCCHC2, RPL37A, SYNJ2, CLCN3, TGFBR2, GABPB1, ANKUB1, GNAS, GREM2, P2RY8, CAMK1D, CD44, RHBDD1, RPS17, TMEM33, CUL2, ELMO1, EMB, HNRNPA1, RNF24, LGALS8, BCL2, MYBL1, NUDCD3, KDM3A, CUL4A, RAP1GDS1, CENPK, ACBD6, IRF1, HUWE1, BACH2, MAP3K1, VIM, PFKFB3, CD6, PDCD4, CREBRF, RUNX3, RASSF3, ARHGEF6, SNX9, EPG5, HMBOX1, RPL30, NPAT, ERBIN, RESF1, THADA, MCTP2, NIBAN1, ARHGEF7, CHD1, ABLIM1, NEO1, PPM1A, DMXL1, SESN3, HIPK2, SMAD3, BOD1L1, PTPRA, FAM13A, CAMK2D, STRN, CDK8, NAA16, SPON1, RETREG1, IFNAR2, FAM241A, SRGN, FBXO11, SLC38A1, ERAP1, ZEB1, ITM2B, CHD4, CTCF, PSIP1, NCOA6, LARP4B, NNT, KBTBD2, USP36, MAPKAP1, RABGAP1L, RPL13A, MIER1, LPIN1, SACM1L, TGFBR3, KLF13, ODF2L, MYO1D, PCNX2, HNRNPH3, IL7R, SAMD12, PSMA1, PHYKPL, WDR59, RNF168, PDE8A, GRIP1, TRABD2A, DDX24, NR3C2, ZNF143, CTNNBL1, TBC1D2B, PLCL1, NFAT5, ADD3, KDM7A, FYN, CRY1, BTD, SLC12A6, TBCK, RPS3, IQGAP1, TRIM22, MSI2, GPATCH2L, YTHDC1, CMIP, LCP2, MRPS6, FXR1, RNF213, PKIA, RPTOR, CD96, KANK1, FOXK2, MINDY3, CEP350, STAT1, BRD7, RABGAP1, RASGRP1, TC2N, CXCR4, ATP8A1, UBR4, KMT2C, SAMSN1, ESR2, FNDC3B, ARHGAP26, HLA-A, RPL10A, MBP, SLC3A2, MCM9, EVL, PIK3IP1, EML4, MICU1, SNRK, SQSTM1, AGO2, RAB8B, DENND5A, R3HCC1L, PABPC1, SPEN, ANKFY1, ZFAND3, INO80, EIF4E, OPA1, EMSY, STAMBPL1, SBNO1, CEP112, ANXA7, FYB1, BCL11B, PAG1, SMARCA2, KIAA1328, FAU, SLC20A2, UBR2, DDHD1, UBE2H, CLK1, ATP10A, PDE3B, REPS1, CD53, DCAF7, LRRC8B, ANKH, ADK, MAPRE2, WDFY2, PIK3C3, TAB2, SLC25A26, HECTD1, LCK, SVIL, CAMK4, MAP3K4, FAM117A, GNAQ, ELP2, RPL36, RPL39, LEF1, TMTC2, CCDC91, PICALM, CNBP, ANXA1, RFX3, CLIP4, ZNF451, FLI1, ZNF654, ACVR1, LNPEP, SYNRG, ECPAS, ITFG1, ILRUN

Column: mmc7.xlsx-Th1-like_memory-gene
Genes (348): AKAP9, GRIP1, ADAM19, UBC, NELL2, OGDH, BICDL1, TRANK1, H3-3B, INVS, PRKACB, CDYL2, B2M, BCL11B, PITPNC1, CTNNA1, FILIP1L, ARHGAP12, XYLT1, ARL4C, TNRC6A, ATG5, USP34, SNX14, PIK3CA, DPYD, CNOT6L, ARHGAP26, MAP2K5, ERO1A, MIA2, KLF13, NAP1L1, USP9Y, ARFGEF1, TIPARP, PHF21A, GALNT10, MBNL1, RSF1, VOPP1, RASA1, KLHL2, IFNAR2, MT-ND4, RBM4, OGA, CUL4A, SNX9, ARHGEF7, DPP4, CDC42SE2, BMAL1, NUMB, AP3B1, TC2N, ANKRD36, CD47, TNIK, AATF, MON2, TNKS, MXI1, VPS13D, MAP3K2, APC, ACAP2, ICE1, GBP2, GARRE1, RAB2A, WDPCP, CLEC2D, SENP7, ATXN1, PAK2, RNF125, CCDC88C, CAMK4, ERC1, LEPROTL1, NUDCD3, MT-ND5, ITPR2, ITCH, CEP350, CBLB, MT-CO1, HMGB1, MPP7, ROCK1, EMB, SFMBT2, RCAN3, SARAF, COPB1, CAMK1D, IKZF3, SMARCA2, TFRC, MTFR1, SLFN12L, SMAD3, SPATA13, ANKRD44, GPBP1L1, DENND4C, RB1CC1, TNFAIP3, HLA-B, TNFRSF4, CSGALNACT1, LDLRAD4, PEX14, PDE4D, AP1G1, ADAM10, CD96, CCSER2, FBXO34, BACH2, ITPR1, S100PBP, ITGA4, NT5C3A, CSTPP1, PPP3CB, MRPS6, ITPKB, CYTIP, MT-CYB, CARD8, NKTR, SS18, TTC39C, ADK, USP33, RICTOR, ARL6IP5, CMIP, SH3GLB1, CBL, DOCK2, PIAS1, HERC1, UVRAG, TFCP2, GPR183, CD40LG, CRY1, MCM9, KSR1, ABL2, AUTS2, PKM, SGMS1, ICOS, AHR, RANBP9, ZDHHC20, EEIG2, COA1, OXNAD1, EVI2B, NME7, PPP3CA, UHRF2, RPL35A, HDAC4, CERT1, IL2, VPS13B, PDCD4, CAPZA1, LRCH3, FBXL20, SLC7A5, RALA, MAP3K7, GCC2, RALGAPB, GPBP1, BBX, CYLD, ATF7IP, EML4, RALGAPA2, PSEN1, ANKS1A, PACS1, DUSP16, BTBD10, BBS9, STK17B, ATP2B4, SMAD2, WIPF1, PDE4B, RAPGEF2, BMPR2, NR2C2, P2RY8, CD247, AFDN, SPPL3, MGAT4A, FBXL17, NCOA1, PSMD14, HBS1L, DNAJB14, NR3C2, ELK3, PRKCE, LPXN, RPS27, MED13L, TTBK2, HMBOX1, EVL, MAP3K1, IGF2R, MT-ND2, CTDSPL2, USP9X, WASHC4, NR3C1, UBE2R2, AAK1, CHIC2, TCF7, MAPK14, ATG7, PDE3B, SYNE2, PIK3CD, MED13, BLTP1, DYNC1H1, UBR5, ATXN7, GON4L, PPP2R5E, NIPBL, SOS2, RAP1A, PAG1, FRS2, RALGAPA1, HUWE1, RPAP2, FNDC3A, TRPC4AP, BIRC3, CRYBG1, RABGAP1, EPB41, MT-CO3, INPP4A, TRAT1, EMSY, CCDC91, ATP9B, ADD3, ZHX2, CHD6, SORL1, VIM, DNAJB6, CD69, TNRC6B, RPL13, OXCT1, TTLL5, CD58, RBPJ, RASA2, UBAC2, STK39, PSME4, STK24, SLC4A7, PHIP, ASXL2, EEIG1, PIK3C3, BRAF, EXOC6B, RTN4, TMEM117, TAB2, C11orf58, GPRIN3, SGK3, DCP2, PPP2R5C, APBB1IP, MBP, CD53, SAMSN1, HSPA5, CMSS1, RFX3, ARFGEF2, LIMS1, CXCR4, PTBP2, SLAMF1, TGFBR2, PPIA, RIPOR2, UTY, ARK2N, FYB1, TNFAIP8, BCL2, BAZ1B, USP36, PDE7A, CBFA2T2, TBC1D22A, OSBPL8, PTPRC, ABLIM1, SEMA4D, RERE, CLDND1, SMAP1, SETD2, ALG13, EIF1, FOXO1, TRAF1, PLCB1, PTPRJ, AKT3, PPM1A, MT-ND3, PCNX2, CAPZB, ZBTB20, LYRM4, MT-CO2, ZNRF2, SNX25, ULK4, MSI2, STK17A

Column: mmc7.xlsx-Th2-gene
Genes (310): CYBA, SLC5A3, ZKSCAN1, ZC3H8, USO1, KHDC4, EIF3A, SLC38A1, MAPKAPK2, TRIP4, SLC4A7, NUMB, HSP90AA1, METTL15, ATF7, MYO9A, MAP3K3, SEL1L, FBXL3, FBXL5, EML4, HIVEP2, RPS7, ANO6, REV3L, THOC2, RPL29, EVL, BCL2, STAT3, KARS1, GOSR1, SLFN12L, UMAD1, TOP1, IL6R, RBL2, RPTOR, CD55, SEH1L, NBAS, STAU1, RPN2, ACTB, NFX1, SSBP2, ZC3H12D, PTPRC, ERAP2, MRPS6, USP9Y, HINT1, SETD3, WDR75, INPP5D, UBE3A, BBS9, BTD, RTKN2, RNF111, TMEM181, EPC1, P4HB, PRKCH, RIC1, ICE1, SDCBP, AHI1, PPP2R5C, SFMBT1, CENPK, CRIM1, BCAS3, RC3H2, SEM1, NCK1, SPEN, SSH2, AGBL3, RANBP9, MBD2, GFM1, TAPBP, INTS10, PIK3CA, IL4R, GOLGB1, EXT1, SMCHD1, HNRNPF, GTF2I, CAP1, SUMF1, RPS8, MT-ND3, CDC42SE2, MTF2, MCM9, ARL6IP5, FOXO3, TBL1XR1, MICAL3, PPM1B, ZNF507, TES, DTNBP1, PPP1R2, ADAM17, RPL3, GALNT2, INPP4B, SLK, CSNK1A1, NFAT5, PNPLA8, POGZ, CHIC2, TNFAIP8, STAT2, AMBRA1, SP140, DDX46, CEP192, DCAF5, SUPT3H, PPP3CC, BICDL1, MED17, HBP1, DNAJC1, UBE3D, TRA2A, ZBTB40, USP9X, OXNAD1, CD44, APBB1IP, ZNF721, CCND2, RICTOR, ACTR2, PPP2R3C, NR3C1, CEMIP2, NOL10, TNRC6A, UBR2, CREB1, IPCEF1, ATOSA, TRAPPC9, TANK, NFKBIA, PDE6D, TACC1, TRAT1, SEPTIN7, LRPPRC, ZCCHC8, ADAM19, PPIB, ZZEF1, INPP4A, CDC40, KAT6B, SECISBP2, SPTBN1, LRBA, GNG2, PTPRJ, RPS19, RPL30, TRERF1, ANKRD11, CNOT6L, RESF1, UQCRC2, GON4L, ELL2, FYN, LCP2, UTRN, NUCKS1, TIPARP, TPM3, RASA2, NT5C3A, IPO11, PNISR, SP4, STAG2, PCSK7, GRIP1, ITGA6, CSTPP1, RNMT, GBF1, FYB1, TXNIP, PKIA, SENP6, KCNQ5, TAOK1, PANK2, ZNF207, TUT7, MXI1, RETREG1, RAB28, UBAC2, TBC1D4, RNF149, EIF4B, UBE2B, ITPKB, CNST, RPL36, ARHGEF7, SHOC2, LEF1, KRIT1, WIPF1, RPS3, SLAMF1, TLE4, PSME4, ENSA, PRH1, GATA3, SEMA4D, HECA, HNRNPH3, DOCK3, ATR, RAD21, CCSER2, TGFBR2, BACH2, SP110, AGTPBP1, CAPZA1, SSR1, SEC24B, HNRNPC, CMTM6, ACSL3, LARP4B, FUT8, BRWD1, LRRC8C, DOCK8, UTY, DIAPH2, PPP1CC, VOPP1, KANSL3, ATP8A1, LRRC8B, HSP90AB1, CD53, ESYT2, ATXN1, KLHL24, LPAR6, WAPL, SPOCK2, DENND1B, DDX24, SIRT1, PKM, WAC, VPS26C, TNFRSF4, CCDC88C, FAAH2, NKTR, OGA, LDHB, SORL1, FOXJ3, CD2, RBBP6, ACACA, AP4S1, NAP1L4, TENT2, TNIK, RPS14, SLC3A2, MGAT5, CHST11, MON2, ATM, N4BP1, PKN2, MAML2, TNFRSF10B, ERCC6L2, MOSMO, TNRC6B, NCOA7, DOCK10, ITPR1, MAN1C1, TUT4, JAK1, CHMP3, ST6GAL1, PCNX1, MAX

Column: mmc7.xlsx-Treg_naive-gene
Genes (200): SH3KBP1, ANKH, RTN4, PPP3CA, PIGL, SAMHD1, INPP5D, PREX1, FOXO3, IKZF3, SLC9A8, RSF1, BACH1, NKTR, AMBRA1, FLI1, PARP4, TCF20, CDC42SE2, RAB1A, TRPS1, GPR174, PSMA1, SEPTIN6, PARG, SNED1, AGO2, WASHC4, DPYD, RASA2, VIM, NFATC3, LYRM4, DNM3, SRRM2, CTDSPL2, SMU1, USP24, BDP1, FCRL3, TMBIM6, ME2, SBNO1, PPP1R10, SLFN12L, STAT1, SLF2, LDLRAD4, MAP2K4, GLS, RTKN2, DIP2A, ABLIM1, APPL2, SPPL3, IKZF2, CLEC2B, PHF3, FNIP1, NCK2, RAP1A, MICU2, ZNFX1, SP140L, LNPEP, SERINC1, DAD1, NAA50, SNRNP200, SBF2, RORA, KLF6, CLASP2, RCOR3, INKA2, RUNX1, COG5, SINHCAF, CMSS1, ZC3HAV1, RALA, OPTN, DOCK9, PTPN1, PPP3CC, HSPA9, LPP, SELENOF, PICALM, MT-ND4, PHC3, CAMK1D, TDRD3, EIF2S2, CDC42, SHLD2, NCOA3, CELF2, PRKCI, PIAS1, PATJ, HNRNPF, BRWD1, RPL34, CLTA, PAN3, PHF21A, PTGES3, PPIL4, MTM1, DDX18, SLC71A1, ERAP2, PDCD10, DOCK2, GABPB1, SORL1, CYFIP2, BCL11B, KIF13B, FUT8, UPF2, OGDH, MGAT4A, STK39, EIF3A, CNKSR2, KIFAP3, SLC39A10, RTTN, AATF, RASSF3, METTL16, WWOX, KIAA1328, HLA-F, PPP1R12A, ITPR1, MAP4K4, STAMBPL1, ARK2N, LRCH3, RAD21, ADD3, APC, MT-ND6, LUC7L3, RPS6KA2, HMBOX1, SMCHD1, HDLBP, TNRC6C, ACAP2, TTC39C, IL2RA, TRAPPC8, EXOC4, VPS13C, TTC27, INVS, PSMA5, EML4, RPS6KA5, PRMT2, EPSTI1, PDE3B, FILIP1L, CRTC3, OXR1, CEPT1, RAP1B, EVL, MYO5A, TNFRSF4, KPNA4, DDX21, PTPN4, SIK2, HERC4, KLF12, DENND1B, ITM2B, NABP1, XPO4, ARHGAP17, SOS2, CCDC66, C11orf58, VPS53, KYAT3, UTRN, EXOC2, LCK, MBTD1, PHACTR4, ZC3H7A, RCAN3, UBE2G1, ANO6, RIPOR2

Column: mmc7.xlsx-Early_active-gene
Genes (170): RPL41, R3HDM2, DIMT1, STK17B, PLCL1, CREB1, FBXO11, CHCHD2, DCTN4, CYRIB, HIF1A, FCHSD2, NFAT5, PNN, PPP4R3B, UBE2L3, CSGALNACT1, BABAM2, EEIG1, RPL31, CCT3, PDIA3, UBAC2, HIVEP1, CHCHD3, RNF38, DNAJB6, MT-ND4L, HSPE1, PDE8A, PDCD6IP, ANTXR2, PACS1, CCT2, MDM2, MCUB, CD69, TAOK3, SKAP1, JOSD1, NBR1, YY1AP1, SMARCC1, HERPUD2, VMP1, CACYBP, SUN1, CD247, RAB18, ETNK1, TAF3, HSP90B1, IP6K1, STAT5B, TSPYL2, TET2, TAPBP, ZNF451, PHF19, MED23, NAA16, GNAI3, PPP1R2, KDM5A, STK38, LPAR6, IKZF3, CCNK, RPS6KA5, MT-ND6, CCT6A, HECA, CHIC2, DOCK11, SRSF10, APLP2, ATM, COG5, CHD3, UFM1, HERC1, CCDC66, CEP95, TMEM59, PSMD5, CHD4, ZNF609, EMSY, MLLT3, TTC19, TANK, HMGB1, PAG1, GPR183, GNAS, MTDH, KDM2A, FARS2, ARID4A, MBTD1, TAB2, AHR, PI4KA, FAM193A, OSBPL8, USP15, KANSL2, CAPZA1, IL2RA, PDE4D, PTGES3, TENT4B, FOS, UBE2D2, THADA, CRADD, SAT1, HYCC2, ARL15, HSPA1B, CCT5, SEPTIN7, ZFAND3, SMAP1, CD55, DOCK10, MORF4L1, CAMK2D, EPRS1, RLIM, SERINC1, HSPA4, USP36, GPATCH8, PPTC7, DDB1, MB21D2, HECTD4, MAST4, HSPD1, RB1CC1, UBE2H, CCNT2, SEL1L, ANKRD12, RCOR1, PHF20L1, AKIRIN1, TBC1D15, SPAG9, PPHLN1, SUCO, EDRF1, MAN1A2, MCU, RPL38, EXOC2, PRKCA, CAB39, REV1, TRPC4AP, ETV6, TUBB4B, RCAN3, NDFIP1, HOOK2, PSMA6, NFKBIA, KAT6B, MAPK8

Column: mmc7.xlsx-Treg_effector-gene
Genes (148): MYL6, NCK1, PHF19, ATG5, ATL2, FOXP1, VTI1A, PATJ, ARHGAP12, AMMECR1, CDK11A, HBS1L, MAPK8, PKP4, SYNCRIP, FTO, CSGALNACT1, WWOX, USP12, TMEM243, RESF1, LMBR1, RIOK3, DUSP16, DENND1A, ABLIM1, RNF138, RAB3GAP1, SEL1L3, UBR2, CENPP, NUCKS1, CXCR4, PRKCH, FOXK1, MAPK14, MICU1, CEP192, SARAF, SLC35F5, SPIDR, SEC23A, RPL35, TMEM267, ELF2, PTPN22, KLHL24, JAK1, SLC25A12, BRWD1, TNIK, SLC25A13, SNX25, SMG6, ELOVL5, EXT1, PHTF1, ARSB, ELP3, TMEM87A, XRCC5, NKTR, RPRD1B, RPL18, CEP128, UBE2D3, RPS16, MEF2A, MACO1, RHOH, LARP1, RANBP9, TTC39B, E2F3, TASP1, TBC1D1, KAT2B, SECISBP2, AFG2A, CHIC2, TAOK1, PDZD8, TIAL1, TMTC4, EP400, ELMO1, EIF3E, EZH1, PGAP1, EHMT1, JARID2, THOC2, EEF1B2, UBA6, HIF1A, TMEM165, DCP1A, PACSIN2, NPIPB4, FBXW11, AQR, CAPZB, HNRNPLL, SMCHD1, PRMT3, TANK, RNGTT, INPP4B, CDK6, TASOR, LARS1, TIAM1, PCSK7, EIF4E3, SMAD4, INTS4, TNPO1, GNAQ, ITM2B, MAP3K7, OTUD4, ICE1, KHDRBS1, SPPL2A, KATNBL1, STK10, TCHP, KLF3, RBM39, TRAPPC12, SP140L, ESR2, TSHZ2, LPAR6, ELF1, ARAP2, MIB1, OGDH, RNPS1, ORC2, AGFG1, GIT2, NUP93, MAP2K4, TAOK3, MBP, VIM, MT-CO2

Column: mmc7.xlsx-RASA3_resting-gene
Genes (106): SNX6, MAPK6, PXN, SRSF5, UBASH3B, OSBPL9, HERC2, CBFA2T2, DGKA, MSI2, SETD5, BLTP3B, MAP3K3, ORC4, FBXW11, DENND1B, XPO1, SH3KBP1, CHST11, DENND4A, TRIM56, EIF3H, SPOCK2, NUP214, UBA6, WAPL, USP48, SMARCC1, DTNB, MAPK1, PTEN, RCOR3, SAMD12, SIPA1L3, SMYD3, CCNK, ZC3HAV1, ANKHD1, LUC7L3, SAR1A, FTO, VAV1, PPP2R5E, MPRIP, NEDD9, VOPP1, HELZ, STX8, ACBD6, CCSER2, IL2RA, RASGRP2, SFSWAP, PUM1, RPL23A, ZNF638, MAN2A1, EFTUD2, PPP2R2A, BBS9, TMED5, TMEM243, TMEM181, TAOK1, SERINC1, BICDL1, JARID2, PRKAR2A, FYB1, ATG13, TACC1, PACSIN2, TRAT1, KAT2B, TTC39B, KANTR, CNOT6L, ZNF609, TBC1D1, PIKFYVE, IPCEF1, SMAD4, APOL3, UBE2E1, GBP2, HNRNPA1, TPT1, GRK5, STK10, ANKH, ZCCHC7, MINK1, CUL5, TXNDC11, CNST, RFFL, SSBP3, ZC3H7A, COPB1, TENT4A, OPTN, COX7C, BMAL1, PEX14, DDX60L, KIDINS220

Column: mmc8.xlsx-p2g_snp_overlap-gene_linked_to
Genes (40): HSP90AB1, HIF1A, FCRL1, FBXL20, REL, RNASET2, GLS, ATP1A1, CD28, DGKH, TCF7, TTC33, SDF2L1, MAP4K2, RPS6KA2, SNAPC1, RBM17, IL23R, GADD45A, ZNF646, BCL2L11, CEP43, TTF2, MYO1B, IKZF3, PTGFRN, CD58, CNTRL, MDN1, STOM, CD274, IL15RA, IGSF3, TAGAP, TRAF1, PFKFB3, MTHFD2, IL6ST, CASP8AP2, ICOS
